Source: Rummagene, which extracts columns of genes from supplementary tables. Genes are given as human symbols even where the study used another organism, and not in the table's order.

Genes (5): CAPZA1, ASIC1, CIDEA, USP12, PCOLCE2
Column: peerj-11-15633-s002.docx-1-Gene; peerj-11-15633-s002.docx-2-Gene
Caption: from one patient in subsequent immunohistochemistry and qRT-PCR testing. Basic demographics are shown in **Table S1**  Supplemental tables.Table S1. Clinical and biochemical characters of the ten patients who received PTx with forearm autograft. Table S2. The human gene primer pairs and sequences for RT-PCR are listed. Table S3. The rat gene primer pairs and sequences for RT-PCR are listed  Click here for additional data file

Paper: PMC10340109
